Paper: PMC10813657
Source: Rummagene, which extracts columns of genes from supplementary tables. Genes are given as human symbols even where the study used another organism, and not in the table's order.

Column: biomedicines-12-00080.nxml-Table_2-Gene
Genes (33): ACOXL, AUTS2, BACH2, CAMKMT, CCSER1, CLPB, CNTLN, CPQ, DAB1, EGFLAM, ELMO1, EXOC6B, F13A1, FARP1, FARP2, FBXL17, FBXW7, GJA5, INPP5A, NCAM1, NRXN1, PARD3B, PCCA, PDE4B, PRDM16, PRKG1, ROR1, SDK1, SGIP1, SLIT2, THSD7B, TMEM132D, TRAPPC9
